Gene lists read by software from the paper's tables and supplementary files (Rummagene). Names were converted to human gene symbols, whatever the organism studied; row order is not kept.

Genes (47): TAP1 WHR1 SCAF1 NOX4 C1QTNF6 ANKRD11 PRRT1 GRM5 RALY SLC44A4 NAA25 TNFRSF11A TG DBNDD1 BACH2 TYR C2 HLA-DQA1 TNXB TUBB3 PTPN22 C6orf15 FANCA RERE SLC4A10 LPP UBASH3A SLC1A2 FOXP1 OR14J1 ERBB3 PIGU FLI1 CCN4 IFIH1 IP6K3 TSBP1 CPVL DEF8 CPNE7 GZMB HLA-B HLA-DMA HERC2 HLA-DQB1 IL2RA HLA-F
Column: 403_2024_Article_3469.nxml-Table_1-SYMBOL; 403_2024_Article_3469.nxml-Table_1-Gene

Paper: PMC11512924
